Paper: PMC9829182
Source: Rummagene, which extracts columns of genes from supplementary tables. Genes are given as human symbols even where the study used another organism, and not in the table's order.

Column: ppat.1010800.s011.xlsx-MINUS_CONTROL-Unnamed_1
Caption: results in public databases (i.e. DepMap Portal) [47]. We also used ScreenBEAM algorithm [48] (**S3 Table**)  ScreenBEAMresults.Summary of ScreenBEAM results showing good guides (“pass filter”), B-score, z-score, p-value, FDR and standard deviations for each gene, where x is for control experiment and y for infected experiment. Top 20 genes were selected as hits.(XLSX)  Click here for additional data file
Genes (442): AACS AADAC ACKR4 ACP7 ADAMTS7 ADI1 AGFG2 AHCYL1 AKAP4 ALG13 ALOX12 AMN1 ANAPC7 ANKRD22 ANKRD33B ANKRD55 ANXA2 ANXA8L1 APP AQP1 ARHGAP21 ARHGDIB ARHGEF1 ARID1A ARMH3 ARPC2 ARPC3 ARPC4 ARRDC4 ASAP1 ATG4D ATP12A ATP2B1 ATP6V1C2 B2M BASP1 BCAP29 BCDIN3D BCL9L BIRC5 BORCS6 BPNT2 C3orf18 C7orf57 CA13 CAB39L CABYR CALCR CALU CAMK1 CAMK2B CAMK2G CAMK2N1 CASP8 CBFB CCDC68 CCL18 CD300LF CD48 CELA2A CFAP157 CFB CGB1 CHAF1B CILK1 CITED2 CLDN20 CLEC12A CLIC4 CLSTN1 CLTA CMTM7 CMTR1 CNOT2 CNTNAP1 CREB5 CREBL2 CRIPT CRTAM CSGALNACT1 CTNS CUEDC1 CXXC1 CYGB CYP2B6 CYRIB DAGLB DCAF7 DCK DCPS DEFB112 DEFB136 DHX29 DKK1 DLG2 DMRTC2 DNAJC2 DNMT3L DPH1 DPP6 DRC2 DSG1 DUSP12 DUSP22 ECHDC1 ECT2 EEF1E1 EHMT2 EID2B EIF3H ELN ELOF1 ELP2 EMB EPAS1 EPOP ERGIC1 ERH ERI3 ESRRB ETFRF1 EVX1 EXOC3L2 EZH2 FAM199X FAM220A FAM229A FAM47A FAM53C FASN FAT4 FBXO32 FOXN1 FOXP1 FOXP4 FXYD3 GAB3 GABRG3 GALNTL6 GBA1 GCLM GDAP1 GID8 GLRB GLRX5 GLS2 GLUL GMIP GOLGA6L10 GPER1 GPR84 GPX7 GRIK5 GRIP1 GRK2 GSDME HHLA2 HLA-DMA HNRNPAB HOMER2 HPCAL1 HPR HSD17B14 HSPH1 HYAL1 ICAM5 IFI27 IFNAR1 IGFL3 IGLL1 ILDR1 ILK IRAK3 IRF2 ITGAV ITGB1 ITGB3BP ITLN2 KAT5 KCNU1 KCTD4 KDM3A KDM6A KEAP1 KIF22 KIFC1 KLHL41 KRT14 KRT16 KRT4 KRT85 KRTAP13-4 LAMP2 LAMTOR2 LAMTOR4 LANCL2 LGALS9C LIMS1 LRRC36 LRRC4 LRRTM1 LYZL6 MAD1L1 MAJIN MAN2A2 MAP3K11 MAP3K9 MAP7 MAPK4 MARK2 MATN2 MBNL1 MCM7 MFSD6L MFSD8 MINK1 MLC1 MLLT1 MLNR MMP1 MMP12 MMP16 MOB4 MPP3 MPRIP MRC2 MRPL32 MSS51 MTCL1 MTM1 MTURN MUC6 MYC MYO10 NAA38 NAIF1 NASP NCF1 NCKAP1 NDFIP2 NEK6 NEK7 NEK9 NFKB1 NIT1 NLRC3 NSUN3 NT5C2 NTM NTMT2 NTS NUP133 NUPR1 NYNRIN OGDHL OR1J1 OR1L4 OR1L8 OR2L5 OR2M2 OR4D9 OR4K14 OR51B5 OR52J3 OR56A3 OR5B21 OR5M3 OR6B1 OR7A10 OR8J1 PCCA PCDH11X PCDHGA11 PDGFD PDYN PEMT PER2 PEX19 PFAS PHKB PKN1 PLAU PLCL2 PLEK2 PLLP PLOD1 PNMA8A POLL POTEC PPM1M PPP1R3B PPP1R9B PPP2CB PRDM16 PRKCD PROCR PRORP PRSS54 PRTFDC1 PSMD5 PUM1 PUS7L PWWP2B RAB37 RAD21 RAD51C RARB RASSF5 RBAK RBIS RCVRN RELL1 RFXANK RILPL2 RND2 RNF115 RNGTT RPAIN RPRD1A RPS13 RPS4Y1 RRAGA RRAGC RTEL1 RTL6 RXFP4 RYR3 S100A5 SAMD13 SAMD14 SCGB2B2 SCGN SDK1 SEC23A SEPTIN14 SERPINC1 SFI1 SH3BGRL3 SHB SIDT2 SIGLEC7 SIK2 SIRPD SIX2 SKAP2 SLC10A7 SLC12A2 SLC12A4 SLC25A11 SLC25A22 SLC25A33 SLC25A51 SMARCB1 SND1 SNRNP27 SNX17 SOSTDC1 SOX6 SP8 SPAG7 SPECC1 SPNS2 SPOP SPP2 STAT4 STK33 STOM STPG3 STRN SURF2 SUSD5 TAF1D TAFA2 TAGLN3 TAPBP TAS2R40 TBC1D28 TBX15 TEX2 TGFBR2 TIMP1 TIPARP TLN2 TM2D1 TM2D2 TM4SF1 TM7SF3 TM9SF4 TMED8 TMEM132E TMEM165 TMEM196 TMEM198 TMEM237 TMEM244 TMEM247 TMEM94 TMUB1 TNFAIP1 TRIM3 TRIM6 TRIP11 TRPM8 TSPAN1 TUBA1A TUBG2 TULP4 UBE2D4 UBE2M UBE2Q2 UIMC1 UQCC3 USP19 VCX3B WASF2 WDR27 WRAP53 XAB2 XDH XPO6 YWHAE ZC3H15 ZDHHC19 ZFAT ZFP69B ZMYND19 ZNF100 ZNF148 ZNF177 ZNF221 ZNF415 ZNF512B ZNF565 ZNF576 ZNF607 ZNF620 ZNF665 ZNF713 ZNF804B ZNF813 ZNG1E ZPR1

Column: ppat.1010800.s011.xlsx-RAW-Unnamed_1
Genes (432): A2M AACS ABL1 ACP7 ACSM1 ACTG1 ADAMTS7 ADGRB2 AGK AHR AKAP4 ALDOB ALOX12 AMZ1 ANKRD22 ANKRD33B ANKRD45 ANKRD55 ANXA2 ANXA8L1 APAF1 APP AQP1 ARHGAP27 ARHGAP35 ARHGDIB ARID1A ARIH2 ARPC2 ARPC3 ARPC4 ARRDC4 ASAP1 ASPH ATG2B ATP12A ATP13A4 ATP2B1 ATP6V1C2 ATP8B3 AXL B2M BAX BCAP29 BCL9L BIRC5 BPNT2 BZW2 C12orf57 C1orf50 C3orf18 C7orf57 CA13 CALU CAMK2G CASP10 CBFB CBLC CCDC60 CCDC63 CCDC68 CCSER1 CD48 CDC42BPA CELA2A CFAP157 CFHR5 CHAF1B CHSY1 CILK1 CLDN20 CLEC12A CLIC4 CLSTN1 CMC4 CMIP CMTM7 CNOT2 CPEB3 CREB5 CRTAM CSGALNACT1 CSK CST4 CT45A5 CUEDC1 CUL3 CXXC1 CYGB CYP2B6 DAGLB DCAF4L1 DCAF7 DCK DCPS DCUN1D3 DGKB DIP2C DISP3 DKK1 DLG2 DLG3 DLX3 DMRTC2 DNAJA1 DNAJC2 DPP6 DRC2 DYNLL1 ECT2 EDN2 EEA1 EID2B ELN ELOF1 ELP2 EMB EP400 EPAS1 ERH ETFRF1 EVX1 EXOC3L2 EZH2 FAM110D FAM111B FAM199X FAM229A FAM47A FASN FAT4 FBXO32 FBXW10B FHL2 FLCN FOXP1 GABRG3 GBA1 GCLM GGT7 GHDC GLB1L GLRX5 GLS2 GLUL GMIP GPER1 GPR84 GPX1 GPX7 GRIK5 GRIP1 GSC2 GSDMA GTF2B GYPB HAND2 HDAC1 HEY2 HHLA2 HIF1AN HPCAL1 HR HSFX2 HSPH1 HYAL1 IAH1 IFI27 IFI44L IFNAR1 ILDR1 ILK IRAK3 IRF2 ITGA3 ITGAV ITGB1 ITGB3BP ITLN2 KAT5 KCTD5 KDM3A KIFC1 KITLG KLHDC9 KLHL41 KRT14 KRT16 KRT85 KRTAP13-4 LAMP2 LAMTOR2 LCE3B LGALS9C LIMS1 LYZL6 MAJIN MAP3K11 MAP3K9 MAPK4 MARK2 MATN2 MBNL1 MCM7 MELK MFSD6L MINK1 MLLT1 MPRIP MRC2 MRPL32 MSS51 MT4 MTCL1 MTM1 MYBPHL MYC MYRIP NAIF1 NASP NCF1 NCKAP1 NDFIP2 NF2 NFKB1 NIT1 NKX2-8 NLRC3 NSUN3 NTM NTMT2 NTS NUPR1 NUTM2G NYNRIN OCM OR10G3 OR13C2 OR1J1 OR1L8 OR2L5 OR4C15 OR4D9 OR4K14 OR51B5 OR52A1 OR52D1 OR56A3 OR5B21 OR5M3 OR6B1 OR6N2 OR7A10 OR9A4 OSBPL10 OSTM1 PABPC1 PAOX PARP4 PDE1A PDE1C PEAR1 PER2 PEX19 PFAS PHF13 PHKB PKN1 PLCL2 PLK2 PLXNA1 PMAIP1 PMEL POLL POTEC PPP1R3B PPP1R9B PRAG1 PRKCD PRKRA PRLHR PROCR PRTFDC1 PSG1 PSMD5 PTPRH PUM1 PUS7L PWWP2B RAB37 RAB39A RAD21 RAD51C RARB RASSF5 RBAK RBFOX2 RBMS1 RFXANK RILPL2 RND2 RNF7 RPL39L RPS4Y1 RRAGA RRAGC RSF1 RTEL1 RTN2 SAMD13 SAMD14 SATL1 SCGB2B2 SERP1 SERPINB3 SERPINC1 SFT2D2 SH3BGRL3 SIAH3 SIDT2 SIK2 SIRPD SIX5 SLC12A2 SLC25A11 SLC25A22 SLC44A3 SLC9B1 SMARCB1 SNAP29 SND1 SNRNP27 SNRPB2 SNRPN SNX17 SOSTDC1 SOWAHC SOX4 SOX6 SP8 SPNS2 SPP2 SQSTM1 SSX3 STAT4 STK33 SURF2 SUSD3 SUSD5 TAF1D TAFA2 TAOK1 TAOK2 TAPBP TAS2R31 TAS2R40 TBC1D22A TBC1D28 TBC1D9 TBC1D9B TBX15 TECPR1 TGFBR2 THNSL1 THTPA TIMP1 TLN2 TM2D1 TM2D2 TM4SF1 TM7SF3 TMED8 TMEM198 TMEM237 TMEM244 TMEM247 TMEM31 TMUB1 TNFAIP1 TNRC18 TRAF4 TREM2 TRIM28 TRIM42 TRIM48 TRIM6 TRIP11 TRPM8 TTLL11 TTLL12 TUBA1A TUBG2 TXNDC12 U2AF1 UBE2F UBE2Q2 UIMC1 USP17L8 USP4 WASF2 WDR27 WRAP53 XAB2 XDH XPO6 YME1L1 YWHAE ZC3H15 ZFAT ZFP69B ZMIZ2 ZMYND19 ZNF100 ZNF12 ZNF148 ZNF160 ZNF415 ZNF443 ZNF512B ZNF513 ZNF516 ZNF565 ZNF607 ZNF614 ZNF620 ZNF644 ZNF665 ZNF70 ZNF713 ZNF804B ZNF98 ZNG1E
